Source: Rummagene, which extracts columns of genes from supplementary tables. Genes are given as human symbols even where the study used another organism, and not in the table's order.

Genes (51): ACTA2 AHNAK ANXA2 ARF4 BYSL CARD18 CEP131 CMAS CNTN1 COIL COPS3 DARS1 DDX20 DDX60 DDX60L EIF3G EIF4G1 ESRRA FRYL H1-4 HSPA1B HSPA8 HYCC1 IARS1 ILF3 KIF2A KIF5C KRT6B LSM14A MRPS27 MS4A10 MYL12A NHEJ1 P4HA2 P4HB PRPF19 RBBP7 RPL26 RPL3 RPS15 RUVBL1 S100A7 SLC25A6 SSRP1 STAU1 SYNE1 TMOD2 TPM1 UTRN YWHAZ ZNF550
Column: 18_2025_5839_MOESM9_ESM.docx-0-Gene_Name

Paper: PMC12405150
